Paper: PMC6129225
Gene lists read by software from the paper's tables and supplementary files (Rummagene). Names were converted to human gene symbols, whatever the organism studied; row order is not kept.

Column: v1.xml-Table_1-Unnamed_0
Genes (5): P2RX2, TRPA1, P2RX3, GAPDH, TRPV1
